Source: Rummagene, which extracts columns of genes from supplementary tables. Genes are given as human symbols even where the study used another organism, and not in the table's order.

Genes (6): ACYP2, RTEL1, TERT, ZNF208, NAF1, STN1
Column: srep20675.nxml--Gene
Caption: But, we did not find any significant association for other six SNPs in controls (**Table 4**)  Associations of the reported loci with relative telomere length (RTL) among controlsTERCACYP2TERTOBFC1RTEL1NAF1ZNF208

Paper: PMC4746643
